Paper: PMC3679916
Gene lists read by software from the paper's tables and supplementary files (Rummagene). Names were converted to human gene symbols, whatever the organism studied; row order is not kept.

Column: v1.xml-Table_1-Genesymbol_protein
Genes (35): CCL18 CCL2 CCL20 CCL22 CCL8 CCR1 CCR2 CCR7 CD14 CD163 CD1A CD207 CD209 CD83 CXCL1 CXCL2 CXCL3 CXCL8 ICAM1 IL10 IL15 IL1B IL24 IL4R IL6 KRT16 MMP1 MMP3 PTGS2 S100A12 S100A2 S100A7 S100A8 S100A9 TLR2
